Source: Rummagene, which extracts columns of genes from supplementary tables. Genes are given as human symbols even where the study used another organism, and not in the table's order.

Genes (13): ALKBH5, FTO, IGF2BP1, IGF2BP2, IGF2BP3, METTL14, METTL3, WTAP, YTHDC1, YTHDC2, YTHDF1, YTHDF2, YTHDF3
Column: JCMM-28-e70080-s001.docx-0-Gene

Paper: PMC11443158
